Paper: PMC5941468
Source: Rummagene, which extracts columns of genes from supplementary tables. Genes are given as human symbols even where the study used another organism, and not in the table's order.

Column: 13148_2018_491_MOESM4_ESM.xlsx-Sheet1-Unnamed_5
Caption: List of 347 differentially methylated probes unique to girls, pre- and post-puberty (FDR = 5%). (XLSX 82 kb)
Genes (247): ABHD4, ACOT11, ACSF3, ACTL8, ADI1, ADRA2A, AGO4, AJAP1, ATG10, ATN1, AXIN2, B3GNT7, B4GALNT1, BARHL2, BCL11B, BEND5, BIRC2, BMP4, BNC1, C1QTNF2, C1RL, C20orf202, CAPN3, CCDC3, CCDC33, CCDC57, CCN4, CCNI2, CCR7, CD5L, CD83, CD9, CDCP2, CECR2, CELA3B, CFAP221, CHFR, CHI3L2, CHST3, CNTF, COL11A2, COXFA4L3, CPEB1, CTR9, CTSA, CTSD, CX3CL1, CYBC1, DCAF15, DCST2, DGKG, DGKZ, DIPK2A, DLX4, DMBX1, DMTN, DNAH1, EEIG1, EFNA5, EFR3A, EHF, EP400, ERF, ETV4, EZR, FAM107A, FBXO9, FGF17, FHL2, FLT4, FMOD, FOXI2, FOXJ3, GALNT2, GAS7, GCNT4, GPATCH8, GPD2, GPR142, GRIK5, GRM2, GRN, H2AC25, HDDC2, HEPACAM, HEYL, HIPK1, HLA-DPB1, HMG20A, HOOK2, HOXB7, HOXC11, HOXD11, ICAM5, ID3, IL27, IL7, IMPG2, INPP5K, IRS2, IRX6, ISY1, ITGB3, ITPR3, ITPRIPL2, JMJD8, KBTBD13, KCMF1, KCNJ8, KIF19, KPNA2, LAG3, LASP1, LCK, LCN15, LGALS3BP, LGALSL, LONRF2, LRAT, LRIG1, LRP5, LTA, LTB4R, LY6E, LYPD6, MAP2, MAP6, MBP, MED25, MGMT, MGP, MPHOSPH9, MRM2, MRPL33, MS4A6A, MTF1, MTNR1B, MTSS2, MYL9, MYO10, NCAN, NCBP3, NCOA1, NEUROD1, NEUROG1, NIFK, NKX2-5, NOD2, NRG2, OCEL1, OPTC, P2RX1, PACS1, PAX9, PCDH10, PDGFC, PDZK1IP1, PECR, PGBD5, PHLDB2, PIP4K2A, PIWIL4, PKD1, PLAGL1, PLD5, PLEKHG2, PLIN4, PLPP3, POLK, POLR2C, PPM1N, PPP4R4, PRDM16, PREP, PREX2, PRKD1, PRPH, PRPH2, PRR16, PRR36, PRRT1, PSMD9, PVALEF, RAB11FIP1, RAB5IF, RAP1GDS1, RBM20, RGS12, RNF148, RRM2, RUNX2, S100A2, SARDH, SCOC, SELENON, SEMA7A, SERP2, SHISA3, SKI, SLC12A5, SLC22A16, SLX4, SNRPD2, SOX18, SPRY1, ST6GAL2, STING1, STOX2, SYT6, TAC4, TANK, TAS2R16, TBCB, TBR1, TCF7, TENT5B, TIAL1, TJP2, TMTC1, TNNC2, TOX, TOX2, TRAPPC1, TRIP6, TRMT61A, TRPM1, TSR1, TTC22, UBE2T, UBIAD1, UGP2, UPP2, USB1, USP18, VAC14, VKORC1, WARS2, WBP1L, WNT6, XXYLT1, ZBTB18, ZDHHC4, ZEB2, ZNF319, ZNF385C, ZNF423, ZNF875

Column: 13148_2018_491_MOESM9_ESM.xlsx-Sheet1-Unnamed_4
Caption: Almstrup et al. [15] identified a subset of **9**  Set of 104 CpGs present in this study that are a subset of the 133 CpGs predictive of reproductive hormone levels pre- and post-puberty reported by Almstrup et al. (XLSX 49 kb)
Genes (66): ADAMTS6, ADRA2A, AEBP2, ANKRD11, ASL, CCDC102B, CCN5, CCNI2, CHST3, CMYA5, COL11A2, COL22A1, CPLX2, CR1L, CRB2, CRTC1, CYP1B1, DMBX1, ECEL1, EHF, ENO2, FAM171A2, GPATCH8, H2AC25, HIVEP3, HOXB7, ICAM5, IL7, KCNJ8, KIF19, KMT2B, LGALSL, LMNA, LRAT, MFAP2, MTNR1B, MYRFL, NKX2-3, NPTX1, NTF3, NWD1, OBSCN, PHLDB2, PPP1R13B, PRDM10, RCAN1, RIPK3, RNF148, SELENOM, SERP2, SERPINA3, SLC22A16, SMARCD3, SOX18, TET1, TRAF3IP2, TRAPPC1, TRIM11, TRIP6, TTYH3, UNC93B1, VAC14, WARS2, ZFYVE21, ZNF319, ZNF875

Column: 13148_2018_491_MOESM3_ESM.xlsx-Sheet1-Unnamed_5
Caption: a total of 445 DMPs: 48 in the combined sample (gray in Fig. 1), **3**  List of 48 differentially methylated probes in boys and girls, pre- and post-puberty (FDR = 5%). (XLSX 47 kb)
Genes (27): ADAMTS6, ADCY9, CCN5, CLDN10, COL11A2, CPLX2, DTX3L, EHF, HEYL, HNMT, KCTD6, KRT7, LRAT, LRRC71, MTERF4, MYRFL, NOD2, RPS6KA1, SELENOM, SERPINA2, SFXN5, SLC22A16, SLC22A8, TPST1, TRAPPC1, TRIP6, TTC22

Column: 13148_2018_491_MOESM5_ESM.xlsx-Sheet1-Unnamed_5
Caption: Overall, we detected a total of 44**5**  List of 50 differentially methylated probes unique to boys, pre- and post-puberty (FDR = 5%). (XLSX 48 kb)
Genes (34): ARB2A, ARF3, CALHM1, CCR7, CD34, CD36, DERL1, DTX3L, GRB10, HAS2, IMPG2, ITGA2B, KIF21A, LRAT, MAS1L, MTRF1L, NFIX, NWD1, OXNAD1, PFKFB3, PGLYRP4, PSMB1, RASGEF1C, RPS3A, SEC61A1, SELENOM, SELENOW, SLC16A7, SLC18A2, SLC6A2, TPM2, TRIM34, UNC80, WDR43

Column: 13148_2018_491_MOESM8_ESM.xlsx-Sheet1-Unnamed_4
Caption: post-puberty using unsupervised hierarchical clustering. Indeed, methylation changes at these 75 CpGs (Additional file **8**)  Set of 75 CpGs present in this study that are a subset of the 99 CpGs predictive of puberty status reported by Almstrup et al. (XLSX 48 kb)
Genes (46): ACSL5, ADAMTS6, ADRA2A, AEBP2, B4GALNT1, CBX4, CCDC3, CCNI2, CETP, CLDN10, DMTN, EHF, ELK3, FAM171A2, FOXI2, GRM2, HEYL, HOXB7, ICAM5, IGSF9B, IMPG2, INSC, KCNJ8, LGALSL, LRAT, LRRC71, MYRFL, NWD1, OBSCN, PRR36, RCAN1, RNF148, SELENOM, SERPINA3, SLC22A16, SOX18, TOM1L1, TPM1, TPST1, TRAF3IP2, TRAPPC1, TRIP6, TTYH3, VAC14, VWA7, ZNF875
